Paper: PMC12603272 (part 2 of 2)
Gene lists read by software from the paper's tables and supplementary files (Rummagene). Names were converted to human gene symbols, whatever the organism studied; row order is not kept.

Column: 41420_2025_2803_MOESM15_ESM.xlsx-Hallmark-Unnamed_1
Genes (157): ABCC3, ACP7, ADAD2, ADGRG1, ADTRP, ALOX5AP, ALOXE3, ANKRD24, ARSI, ARTN, ASB2, BBC3, BEST1, C7orf57, CACNG8, CCDC184, CCDC197, CCL2, CCL20, CCN1, CCND1, CD33, CD68, CDCP1, CDKN1A, CFAP96, CGB3, CGB5, CISH, CLCF1, COL13A1, COL16A1, CORO2B, CSF1, CSF2, CYTH4, DEPP1, DLX2, DMBT1, DUSP1, DUSP5, EBI3, EDN2, ELFN2, EN2, EPHA2, ERRFI1, ETV4, ETV5, EXOC3L4, FBLN5, FGD2, FGF1, FOSL1, FOXD4L5, FUT1, GFRA3, GPR132, GPR3, HMOX1, HOXC8, HRH1, HSD11B2, IER3, IGFBP3, INPP5K, IRAK2, IVL, JUN, KBTBD8, KCNN4, KIAA1755, KRT15, KRT16, KRT18, KRT7, KRT80, KRT81, KRT83, KRT86, LIF, LMO2, LRATD2, LRRC32, MACROD2, MAFF, MAP3K5, MFSD2A, MMP19, MMP9, MPL, MYBPH, MYEOV, MYL11, NDRG1, NEURL3, NGF, NHLH1, NLRP1, NLRP3, NR4A1, OSR1, P2RX5, PDGFB, PEAR1, PHLDA2, PLAUR, POU2F3, PRAG1, PSAPL1, PTP4A3, RBM24, RGS16, RNF223, RPS6KL1, S100A2, S100A3, S100A5, SCARF1, SERPINB8, SERPINE1, SLC30A2, SLC45A3, SLC7A7, SMAD7, SOX9, SPEF1, SPINT1, SPOCD1, SPRY4, SQSTM1, STOML1, STRA6, TBC1D2, TGM2, TLCD1, TMEM158, TMEM184A, TNF, TNFAIP2, TNFRSF10B, TNFRSF12A, TNFRSF25, TPH1, TRAF1, TRIP6, TRPV2, TTBK1, TUBA8, VDR, VWCE, WNT11, ZFP36, ZHX2, ZNF365, ZNF469, ZNF697

Column: 41420_2025_2803_MOESM15_ESM.xlsx-CG-Unnamed_1; 41420_2025_2803_MOESM15_ESM.xlsx-GOBP-Unnamed_1; 41420_2025_2803_MOESM15_ESM.xlsx-GOCC-Unnamed_1; 41420_2025_2803_MOESM15_ESM.xlsx-GOMF-Unnamed_1
Genes (156): ABCC3, ACP7, ADAD2, ADGRG1, ADTRP, ALOX5AP, ALOXE3, ANKRD24, ARSI, ARTN, ASB2, BBC3, BEST1, C7orf57, CACNG8, CCDC184, CCDC197, CCL2, CCL20, CCN1, CCND1, CD33, CD68, CDCP1, CDKN1A, CFAP96, CGB3, CGB5, CISH, CLCF1, COL13A1, COL16A1, CORO2B, CSF1, CSF2, CYTH4, DEPP1, DLX2, DMBT1, DUSP1, DUSP5, EBI3, EDN2, ELFN2, EN2, EPHA2, ERRFI1, ETV4, ETV5, EXOC3L4, FBLN5, FGD2, FGF1, FOSL1, FOXD4L5, GFRA3, GPR132, GPR3, HMOX1, HOXC8, HRH1, HSD11B2, IER3, IGFBP3, INPP5K, IRAK2, IVL, JUN, KBTBD8, KCNN4, KIAA1755, KRT15, KRT16, KRT18, KRT7, KRT80, KRT81, KRT83, KRT86, LIF, LMO2, LRATD2, LRRC32, MACROD2, MAFF, MAP3K5, MFSD2A, MMP19, MMP9, MPL, MYBPH, MYEOV, MYL11, NDRG1, NEURL3, NGF, NHLH1, NLRP1, NLRP3, NR4A1, OSR1, P2RX5, PDGFB, PEAR1, PHLDA2, PLAUR, POU2F3, PRAG1, PSAPL1, PTP4A3, RBM24, RGS16, RNF223, RPS6KL1, S100A2, S100A3, S100A5, SCARF1, SERPINB8, SERPINE1, SLC30A2, SLC45A3, SLC7A7, SMAD7, SOX9, SPEF1, SPINT1, SPOCD1, SPRY4, SQSTM1, STOML1, STRA6, TBC1D2, TGM2, TLCD1, TMEM158, TMEM184A, TNF, TNFAIP2, TNFRSF10B, TNFRSF12A, TNFRSF25, TPH1, TRAF1, TRIP6, TRPV2, TTBK1, TUBA8, VDR, VWCE, WNT11, ZFP36, ZHX2, ZNF365, ZNF469, ZNF697

Column: 41420_2025_2803_MOESM15_ESM.xlsx-CP-Unnamed_1
Genes (157): ABCC3, ACP7, ADAD2, ADGRG1, ADTRP, ALOX5AP, ALOXE3, ANKRD24, ARSI, ARTN, ASB2, BBC3, BEST1, C7orf57, CACNG8, CCDC184, CCDC197, CCL2, CCL20, CCN1, CCND1, CD33, CD68, CDCP1, CDKN1A, CFAP96, CGB3, CGB5, CISH, CLCF1, COL13A1, COL16A1, CORO2B, CP, CSF1, CSF2, CYTH4, DEPP1, DLX2, DMBT1, DUSP1, DUSP5, EBI3, EDN2, ELFN2, EN2, EPHA2, ERRFI1, ETV4, ETV5, EXOC3L4, FBLN5, FGD2, FGF1, FOSL1, FOXD4L5, GFRA3, GPR132, GPR3, HMOX1, HOXC8, HRH1, HSD11B2, IER3, IGFBP3, INPP5K, IRAK2, IVL, JUN, KBTBD8, KCNN4, KIAA1755, KRT15, KRT16, KRT18, KRT7, KRT80, KRT81, KRT83, KRT86, LIF, LMO2, LRATD2, LRRC32, MACROD2, MAFF, MAP3K5, MFSD2A, MMP19, MMP9, MPL, MYBPH, MYEOV, MYL11, NDRG1, NEURL3, NGF, NHLH1, NLRP1, NLRP3, NR4A1, OSR1, P2RX5, PDGFB, PEAR1, PHLDA2, PLAUR, POU2F3, PRAG1, PSAPL1, PTP4A3, RBM24, RGS16, RNF223, RPS6KL1, S100A2, S100A3, S100A5, SCARF1, SERPINB8, SERPINE1, SLC30A2, SLC45A3, SLC7A7, SMAD7, SOX9, SPEF1, SPINT1, SPOCD1, SPRY4, SQSTM1, STOML1, STRA6, TBC1D2, TGM2, TLCD1, TMEM158, TMEM184A, TNF, TNFAIP2, TNFRSF10B, TNFRSF12A, TNFRSF25, TPH1, TRAF1, TRIP6, TRPV2, TTBK1, TUBA8, VDR, VWCE, WNT11, ZFP36, ZHX2, ZNF365, ZNF469, ZNF697

Column: 41420_2025_2803_MOESM16_ESM.xlsx-Hallmark-Unnamed_1
Genes (15): ANGPTL4, ARC, BHLHE40, CH25H, DUSP6, FUT1, MDFI, NIPAL1, NTSR1, PCDH12, PLAU, PMEPA1, RASSF10, ROBO4, SV2B

Column: 41420_2025_2803_MOESM17_ESM.xlsx-Hallmark-Unnamed_1
Genes (89): ACTA2, ACTR3C, AHNAK, ALPL, ANKRD2, AXL, BEGAIN, BMPER, C11orf68, C8orf44-SGK3, CAPN3, CAVIN1, CCDC190, CD83, CITED4, CLDN4, CPO, CRACR2B, DERL3, DPH2, DUSP2, EEF1AKMT4, EHD1, EMP1, EN1, EPB41L4A, ETS1, FHL2, FOSB, FOXD4L1, FUT1, GADD45A, GNAL, HLA-DOB, HPCAL1, HS3ST3A1, ICAM1, IFFO1, IFFO2, IL4I1, ITGAM, ITGB8, KCNK3, KCTD12, KIF9, KRT13, KRT8, MAK, MAP2K3, MAP3K14, MMAA, MN1, MYC, NAIF1, NFATC2, NFE2L3, NFKBIA, NIPAL4, NUAK2, OXTR, PKDCC, PLB1, PODXL, POLR1G, RBM11, RELB, RET, SAT1, SBNO2, SCHIP1, SDC4, SIK1, SLC52A3, SMAD3, TACSTD2, TAP2, TAS2R4, TERT, THBS1, TMEM217, TNFAIP3, TRAF3IP2, TRIB1, TSPAN9, TTYH2, TWNK, XKR7, ZBTB21, ZNF488

Column: 41420_2025_2803_MOESM17_ESM.xlsx-CG-Unnamed_1; 41420_2025_2803_MOESM17_ESM.xlsx-GOBP-Unnamed_1; 41420_2025_2803_MOESM17_ESM.xlsx-GOCC-Unnamed_1; 41420_2025_2803_MOESM17_ESM.xlsx-GOMF-Unnamed_1
Genes (88): ACTA2, ACTR3C, AHNAK, ALPL, ANKRD2, AXL, BEGAIN, BMPER, C11orf68, C8orf44-SGK3, CAPN3, CAVIN1, CCDC190, CD83, CITED4, CLDN4, CPO, CRACR2B, DERL3, DPH2, DUSP2, EEF1AKMT4, EHD1, EMP1, EN1, EPB41L4A, ETS1, FHL2, FOSB, FOXD4L1, GADD45A, GNAL, HLA-DOB, HPCAL1, HS3ST3A1, ICAM1, IFFO1, IFFO2, IL4I1, ITGAM, ITGB8, KCNK3, KCTD12, KIF9, KRT13, KRT8, MAK, MAP2K3, MAP3K14, MMAA, MN1, MYC, NAIF1, NFATC2, NFE2L3, NFKBIA, NIPAL4, NUAK2, OXTR, PKDCC, PLB1, PODXL, POLR1G, RBM11, RELB, RET, SAT1, SBNO2, SCHIP1, SDC4, SIK1, SLC52A3, SMAD3, TACSTD2, TAP2, TAS2R4, TERT, THBS1, TMEM217, TNFAIP3, TRAF3IP2, TRIB1, TSPAN9, TTYH2, TWNK, XKR7, ZBTB21, ZNF488

Column: 41420_2025_2803_MOESM17_ESM.xlsx-CP-Unnamed_1
Genes (89): ACTA2, ACTR3C, AHNAK, ALPL, ANKRD2, AXL, BEGAIN, BMPER, C11orf68, C8orf44-SGK3, CAPN3, CAVIN1, CCDC190, CD83, CITED4, CLDN4, CP, CPO, CRACR2B, DERL3, DPH2, DUSP2, EEF1AKMT4, EHD1, EMP1, EN1, EPB41L4A, ETS1, FHL2, FOSB, FOXD4L1, GADD45A, GNAL, HLA-DOB, HPCAL1, HS3ST3A1, ICAM1, IFFO1, IFFO2, IL4I1, ITGAM, ITGB8, KCNK3, KCTD12, KIF9, KRT13, KRT8, MAK, MAP2K3, MAP3K14, MMAA, MN1, MYC, NAIF1, NFATC2, NFE2L3, NFKBIA, NIPAL4, NUAK2, OXTR, PKDCC, PLB1, PODXL, POLR1G, RBM11, RELB, RET, SAT1, SBNO2, SCHIP1, SDC4, SIK1, SLC52A3, SMAD3, TACSTD2, TAP2, TAS2R4, TERT, THBS1, TMEM217, TNFAIP3, TRAF3IP2, TRIB1, TSPAN9, TTYH2, TWNK, XKR7, ZBTB21, ZNF488

Column: 41420_2025_2803_MOESM18_ESM.xlsx-Hallmark-Unnamed_1
Genes (182): ABCA6, ADGRG6, ADGRL2, AKR1E2, ALG10B, AMPH, ANKRD50, APOL6, ARID2, ASAH2, ASAH2B, ATL1, ATP10D, BMF, BMP5, BTBD8, BTN3A1, BTN3A2, C1QTNF2, CAPS2, CARD6, CARMIL3, CAVIN2, CCDC68, CCDC73, CCNE2, CDKN1C, CDKN2C, CDKN2D, CENPE, CIMIP5, CLEC2B, CMKLR2, CMYA5, DACH1, DCLK3, DDIT4L, DKK2, DLGAP5, DNAH12, DNAJB4, DNAJC12, DPYSL5, DTNA, E2F7, E2F8, EEIG2, EGF, ELF1, EMCN, EPGN, EPHA7, ETAA1, FAM169A, FAT4, FBXO36, FOXN4, FOXP2, FPGT, FRMD4B, FRMD5, FRRS1, FUT1, GABRQ, GDPD1, GEM, GIMAP2, GJA1, GLCCI1, GLRB, GNAO1, GNGT1, GPR83, GUCY1A1, H1-0, H1-4, HAS2, HAVCR1, HCN1, HDAC9, HFE, HMX2, HOXD8, IFI44, IFI44L, IFNE, IL1RAPL1, IQCN, KCNA2, KCTD19, KCTD8, KDM4D, KIF20A, KLF15, KLHL4, KRT222, LDLR, LGR4, LMNTD2, LMO7, LPAR1, LRIG1, LYPD6, MAP2K6, MAP9, MAPK10, MEIS1, MISP3, MLLT3, MPZL2, MRO, MXD3, MYPN, NAV3, NDNF, NIPSNAP3B, NOVA2, NPAS4, NR2F1, NRG4, NUDT12, OR4N2, PAK3, PAQR8, PCDH10, PCDHB11, PCDHGA12, PDE3A, PITX2, PLCH1, PLEKHG4B, PLPP1, PRDM5, PRRG4, PTBP2, PTPRQ, RAG1, RARB, RASA1, RASSF2, RBM43, RGMA, RIGI, RNASEL, RNF128, RUNX1T1, SANBR, SEMA3A, SESN3, SHISA3, SHLD3, SLC16A4, SLC39A10, SLCO5A1, SLITRK5, SMIM10L2A, SMTN, SRGAP3, STARD13, STK17B, STON1, TCF4, TFPI, TLCD3B, TLE4, TLR3, TMEM221, TMPRSS5, TMT1A, TP53INP1, TP63, TRIM34, TRIQK, TWIST1, WDR72, WNT5A, ZFHX4, ZIC1, ZNF100, ZNF248, ZNF467, ZNF585B

Column: 41420_2025_2803_MOESM18_ESM.xlsx-CG-Unnamed_1; 41420_2025_2803_MOESM18_ESM.xlsx-GOBP-Unnamed_1; 41420_2025_2803_MOESM18_ESM.xlsx-GOCC-Unnamed_1; 41420_2025_2803_MOESM18_ESM.xlsx-GOMF-Unnamed_1
Genes (181): ABCA6, ADGRG6, ADGRL2, AKR1E2, ALG10B, AMPH, ANKRD50, APOL6, ARID2, ASAH2, ASAH2B, ATL1, ATP10D, BMF, BMP5, BTBD8, BTN3A1, BTN3A2, C1QTNF2, CAPS2, CARD6, CARMIL3, CAVIN2, CCDC68, CCDC73, CCNE2, CDKN1C, CDKN2C, CDKN2D, CENPE, CIMIP5, CLEC2B, CMKLR2, CMYA5, DACH1, DCLK3, DDIT4L, DKK2, DLGAP5, DNAH12, DNAJB4, DNAJC12, DPYSL5, DTNA, E2F7, E2F8, EEIG2, EGF, ELF1, EMCN, EPGN, EPHA7, ETAA1, FAM169A, FAT4, FBXO36, FOXN4, FOXP2, FPGT, FRMD4B, FRMD5, FRRS1, GABRQ, GDPD1, GEM, GIMAP2, GJA1, GLCCI1, GLRB, GNAO1, GNGT1, GPR83, GUCY1A1, H1-0, H1-4, HAS2, HAVCR1, HCN1, HDAC9, HFE, HMX2, HOXD8, IFI44, IFI44L, IFNE, IL1RAPL1, IQCN, KCNA2, KCTD19, KCTD8, KDM4D, KIF20A, KLF15, KLHL4, KRT222, LDLR, LGR4, LMNTD2, LMO7, LPAR1, LRIG1, LYPD6, MAP2K6, MAP9, MAPK10, MEIS1, MISP3, MLLT3, MPZL2, MRO, MXD3, MYPN, NAV3, NDNF, NIPSNAP3B, NOVA2, NPAS4, NR2F1, NRG4, NUDT12, OR4N2, PAK3, PAQR8, PCDH10, PCDHB11, PCDHGA12, PDE3A, PITX2, PLCH1, PLEKHG4B, PLPP1, PRDM5, PRRG4, PTBP2, PTPRQ, RAG1, RARB, RASA1, RASSF2, RBM43, RGMA, RIGI, RNASEL, RNF128, RUNX1T1, SANBR, SEMA3A, SESN3, SHISA3, SHLD3, SLC16A4, SLC39A10, SLCO5A1, SLITRK5, SMIM10L2A, SMTN, SRGAP3, STARD13, STK17B, STON1, TCF4, TFPI, TLCD3B, TLE4, TLR3, TMEM221, TMPRSS5, TMT1A, TP53INP1, TP63, TRIM34, TRIQK, TWIST1, WDR72, WNT5A, ZFHX4, ZIC1, ZNF100, ZNF248, ZNF467, ZNF585B

Column: 41420_2025_2803_MOESM18_ESM.xlsx-CP-Unnamed_1
Genes (182): ABCA6, ADGRG6, ADGRL2, AKR1E2, ALG10B, AMPH, ANKRD50, APOL6, ARID2, ASAH2, ASAH2B, ATL1, ATP10D, BMF, BMP5, BTBD8, BTN3A1, BTN3A2, C1QTNF2, CAPS2, CARD6, CARMIL3, CAVIN2, CCDC68, CCDC73, CCNE2, CDKN1C, CDKN2C, CDKN2D, CENPE, CIMIP5, CLEC2B, CMKLR2, CMYA5, CP, DACH1, DCLK3, DDIT4L, DKK2, DLGAP5, DNAH12, DNAJB4, DNAJC12, DPYSL5, DTNA, E2F7, E2F8, EEIG2, EGF, ELF1, EMCN, EPGN, EPHA7, ETAA1, FAM169A, FAT4, FBXO36, FOXN4, FOXP2, FPGT, FRMD4B, FRMD5, FRRS1, GABRQ, GDPD1, GEM, GIMAP2, GJA1, GLCCI1, GLRB, GNAO1, GNGT1, GPR83, GUCY1A1, H1-0, H1-4, HAS2, HAVCR1, HCN1, HDAC9, HFE, HMX2, HOXD8, IFI44, IFI44L, IFNE, IL1RAPL1, IQCN, KCNA2, KCTD19, KCTD8, KDM4D, KIF20A, KLF15, KLHL4, KRT222, LDLR, LGR4, LMNTD2, LMO7, LPAR1, LRIG1, LYPD6, MAP2K6, MAP9, MAPK10, MEIS1, MISP3, MLLT3, MPZL2, MRO, MXD3, MYPN, NAV3, NDNF, NIPSNAP3B, NOVA2, NPAS4, NR2F1, NRG4, NUDT12, OR4N2, PAK3, PAQR8, PCDH10, PCDHB11, PCDHGA12, PDE3A, PITX2, PLCH1, PLEKHG4B, PLPP1, PRDM5, PRRG4, PTBP2, PTPRQ, RAG1, RARB, RASA1, RASSF2, RBM43, RGMA, RIGI, RNASEL, RNF128, RUNX1T1, SANBR, SEMA3A, SESN3, SHISA3, SHLD3, SLC16A4, SLC39A10, SLCO5A1, SLITRK5, SMIM10L2A, SMTN, SRGAP3, STARD13, STK17B, STON1, TCF4, TFPI, TLCD3B, TLE4, TLR3, TMEM221, TMPRSS5, TMT1A, TP53INP1, TP63, TRIM34, TRIQK, TWIST1, WDR72, WNT5A, ZFHX4, ZIC1, ZNF100, ZNF248, ZNF467, ZNF585B

Column: 41420_2025_2803_MOESM19_ESM.xlsx-Hallmark-Unnamed_1
Genes (217): ABCG4, ACVR1, ADAMTS3, AGO4, AGPAT4, ALDH1A3, ALPK1, ANKRD65, ANXA2R, ARHGAP11B, ARHGAP24, ARID5B, ARMCX6, ASTN2, ATXN1, AZU1, B4GALT6, BAZ2B, BCL6B, BEX4, BIVM, BTN3A3, CABYR, CD7, CDKN1B, CEP44, CGN, CGNL1, CHD2, CHMP4C, CLCN4, CLCNKB, CLEC18A, CNGA4, CNTRL, CPEB2, CPLANE1, CREB3L2, CTNND1, CYP2D6, DAAM2, DENND11, DLL1, DMXL2, DNAH6, DNAJC22, DTX4, DUSP16, EDA, EPDR1, ESPL1, ESRP1, EXPH5, FAM110C, FAM149A, FAM184A, FBXO8, FGF11, FUT1, FZD4, FZD8, GDF7, GDF9, GOLGA6D, GPR161, GPR45, H2BC26, H4C3, H4C9, HCN4, HECA, HERC4, HMX3, HOXA4, HOXA6, HRC, HSD17B7, IFI16, IGSF9, IL18, IL20RB, IMPG2, INPPL1, INSRR, IRAK1BP1, JMJD1C, KCNJ10, KCNJ5, KCNK1, KCNMB2, KIF11, KIF18A, KIF5A, KLHDC7B, KSR2, LAG3, LHX2, LIPG, LRRC36, LRRIQ4, LYPD3, LYRM9, MAGI2, MAMLD1, MAP3K1, MBLAC2, MCC, MCF2L, MDGA1, MEIS2, MEX3B, MGARP, MID1IP1, MKI67, MKX, MTSS1, MUC21, MYZAP, NBEA, NCAN, NCOA2, NDC80, NECTIN3, NEURL1B, NFE2, NKX1-2, NKX6-1, NR5A2, NREP, NSUN7, OTUD1, PAX6, PCDHA10, PCDHA4, PCDHGA1, PCDHGC4, PCLO, PDIK1L, PDX1, PDZD2, PEX2, PHACTR3, PHF21B, PINLYP, PLAGL1, PLEKHA5, PLEKHH1, POU2F1, PPM1K, PPP1R3C, PPP2R5E, PRAM1, PRDM1, PRICKLE1, PRIMPOL, PRKD1, PRTN3, PTCH2, REEP1, RFPL2, RHOBTB1, RHOU, RIPPLY3, RTKN2, SASH1, SEPSECS, SH2D6, SHOX2, SHROOM4, SIX2, SKIDA1, SLC25A30, SLC2A12, SLC38A2, SMAD1, SPSB4, SRRM3, ST6GALNAC3, STAMBPL1, STYK1, TBX2, TBX3, TGFA, TGFB3, TGFBR2, TLR1, TLR6, TMEM150C, TMEM170B, TMEM26, TMEM60, TMPRSS9, TMTC2, TNIP3, TNRC6B, TPBG, TRAPPC13, TRIM7, TRMT1L, TRPS1, TRPV6, TSHZ1, TTC34, TUBB8, UNCX, VEGFD, ZBTB10, ZBTB37, ZBTB38, ZC3H6, ZFP30, ZNF233, ZNF429, ZNF711, ZNF821, ZSCAN31, ZSWIM5

Column: 41420_2025_2803_MOESM19_ESM.xlsx-CG-Unnamed_1; 41420_2025_2803_MOESM19_ESM.xlsx-GOBP-Unnamed_1; 41420_2025_2803_MOESM19_ESM.xlsx-GOCC-Unnamed_1; 41420_2025_2803_MOESM19_ESM.xlsx-GOMF-Unnamed_1
Genes (216): ABCG4, ACVR1, ADAMTS3, AGO4, AGPAT4, ALDH1A3, ALPK1, ANKRD65, ANXA2R, ARHGAP11B, ARHGAP24, ARID5B, ARMCX6, ASTN2, ATXN1, AZU1, B4GALT6, BAZ2B, BCL6B, BEX4, BIVM, BTN3A3, CABYR, CD7, CDKN1B, CEP44, CGN, CGNL1, CHD2, CHMP4C, CLCN4, CLCNKB, CLEC18A, CNGA4, CNTRL, CPEB2, CPLANE1, CREB3L2, CTNND1, CYP2D6, DAAM2, DENND11, DLL1, DMXL2, DNAH6, DNAJC22, DTX4, DUSP16, EDA, EPDR1, ESPL1, ESRP1, EXPH5, FAM110C, FAM149A, FAM184A, FBXO8, FGF11, FZD4, FZD8, GDF7, GDF9, GOLGA6D, GPR161, GPR45, H2BC26, H4C3, H4C9, HCN4, HECA, HERC4, HMX3, HOXA4, HOXA6, HRC, HSD17B7, IFI16, IGSF9, IL18, IL20RB, IMPG2, INPPL1, INSRR, IRAK1BP1, JMJD1C, KCNJ10, KCNJ5, KCNK1, KCNMB2, KIF11, KIF18A, KIF5A, KLHDC7B, KSR2, LAG3, LHX2, LIPG, LRRC36, LRRIQ4, LYPD3, LYRM9, MAGI2, MAMLD1, MAP3K1, MBLAC2, MCC, MCF2L, MDGA1, MEIS2, MEX3B, MGARP, MID1IP1, MKI67, MKX, MTSS1, MUC21, MYZAP, NBEA, NCAN, NCOA2, NDC80, NECTIN3, NEURL1B, NFE2, NKX1-2, NKX6-1, NR5A2, NREP, NSUN7, OTUD1, PAX6, PCDHA10, PCDHA4, PCDHGA1, PCDHGC4, PCLO, PDIK1L, PDX1, PDZD2, PEX2, PHACTR3, PHF21B, PINLYP, PLAGL1, PLEKHA5, PLEKHH1, POU2F1, PPM1K, PPP1R3C, PPP2R5E, PRAM1, PRDM1, PRICKLE1, PRIMPOL, PRKD1, PRTN3, PTCH2, REEP1, RFPL2, RHOBTB1, RHOU, RIPPLY3, RTKN2, SASH1, SEPSECS, SH2D6, SHOX2, SHROOM4, SIX2, SKIDA1, SLC25A30, SLC2A12, SLC38A2, SMAD1, SPSB4, SRRM3, ST6GALNAC3, STAMBPL1, STYK1, TBX2, TBX3, TGFA, TGFB3, TGFBR2, TLR1, TLR6, TMEM150C, TMEM170B, TMEM26, TMEM60, TMPRSS9, TMTC2, TNIP3, TNRC6B, TPBG, TRAPPC13, TRIM7, TRMT1L, TRPS1, TRPV6, TSHZ1, TTC34, TUBB8, UNCX, VEGFD, ZBTB10, ZBTB37, ZBTB38, ZC3H6, ZFP30, ZNF233, ZNF429, ZNF711, ZNF821, ZSCAN31, ZSWIM5

Column: 41420_2025_2803_MOESM19_ESM.xlsx-CP-Unnamed_1
Genes (217): ABCG4, ACVR1, ADAMTS3, AGO4, AGPAT4, ALDH1A3, ALPK1, ANKRD65, ANXA2R, ARHGAP11B, ARHGAP24, ARID5B, ARMCX6, ASTN2, ATXN1, AZU1, B4GALT6, BAZ2B, BCL6B, BEX4, BIVM, BTN3A3, CABYR, CD7, CDKN1B, CEP44, CGN, CGNL1, CHD2, CHMP4C, CLCN4, CLCNKB, CLEC18A, CNGA4, CNTRL, CP, CPEB2, CPLANE1, CREB3L2, CTNND1, CYP2D6, DAAM2, DENND11, DLL1, DMXL2, DNAH6, DNAJC22, DTX4, DUSP16, EDA, EPDR1, ESPL1, ESRP1, EXPH5, FAM110C, FAM149A, FAM184A, FBXO8, FGF11, FZD4, FZD8, GDF7, GDF9, GOLGA6D, GPR161, GPR45, H2BC26, H4C3, H4C9, HCN4, HECA, HERC4, HMX3, HOXA4, HOXA6, HRC, HSD17B7, IFI16, IGSF9, IL18, IL20RB, IMPG2, INPPL1, INSRR, IRAK1BP1, JMJD1C, KCNJ10, KCNJ5, KCNK1, KCNMB2, KIF11, KIF18A, KIF5A, KLHDC7B, KSR2, LAG3, LHX2, LIPG, LRRC36, LRRIQ4, LYPD3, LYRM9, MAGI2, MAMLD1, MAP3K1, MBLAC2, MCC, MCF2L, MDGA1, MEIS2, MEX3B, MGARP, MID1IP1, MKI67, MKX, MTSS1, MUC21, MYZAP, NBEA, NCAN, NCOA2, NDC80, NECTIN3, NEURL1B, NFE2, NKX1-2, NKX6-1, NR5A2, NREP, NSUN7, OTUD1, PAX6, PCDHA10, PCDHA4, PCDHGA1, PCDHGC4, PCLO, PDIK1L, PDX1, PDZD2, PEX2, PHACTR3, PHF21B, PINLYP, PLAGL1, PLEKHA5, PLEKHH1, POU2F1, PPM1K, PPP1R3C, PPP2R5E, PRAM1, PRDM1, PRICKLE1, PRIMPOL, PRKD1, PRTN3, PTCH2, REEP1, RFPL2, RHOBTB1, RHOU, RIPPLY3, RTKN2, SASH1, SEPSECS, SH2D6, SHOX2, SHROOM4, SIX2, SKIDA1, SLC25A30, SLC2A12, SLC38A2, SMAD1, SPSB4, SRRM3, ST6GALNAC3, STAMBPL1, STYK1, TBX2, TBX3, TGFA, TGFB3, TGFBR2, TLR1, TLR6, TMEM150C, TMEM170B, TMEM26, TMEM60, TMPRSS9, TMTC2, TNIP3, TNRC6B, TPBG, TRAPPC13, TRIM7, TRMT1L, TRPS1, TRPV6, TSHZ1, TTC34, TUBB8, UNCX, VEGFD, ZBTB10, ZBTB37, ZBTB38, ZC3H6, ZFP30, ZNF233, ZNF429, ZNF711, ZNF821, ZSCAN31, ZSWIM5
